Paper: PMC9911805
Source: Rummagene, which extracts columns of genes from supplementary tables. Genes are given as human symbols even where the study used another organism, and not in the table's order.

Column: Table_1.xlsx-NMD_Gene_Table_2022-gene
Caption: database (7) and genes associated with neuromuscular disorders in publicly available gene lists (8) (**Supplementary Table 1**)  Click here for additional data file
Genes (17): ANO10 MCOLN1 LAMA2 HCN4 PNPLA6 SLC12A6 NUP88 SBF1 DOK7 SUCLG1 GBF1 FLNC RYR1 SLC22A5 ATXN7 LAMA5 ITPR1
